Source: Rummagene, which extracts columns of genes from supplementary tables. Genes are given as human symbols even where the study used another organism, and not in the table's order.

Genes (7): HOXB4, MMP2, SLC2A1, ABCG2, MMP3, PGP, TBR1
Column: 41598_2019_42439_MOESM1_ESM.docx-1-Gene
Caption: spheroid fusion for the tri-cultured hybrid spheroids was summarized in Supplementary Materials (Supplementary Information **1**)  Supplementary Materials unmarked

Paper: PMC6461701
